Gene lists read by software from the paper's tables and supplementary files (Rummagene). Names were converted to human gene symbols, whatever the organism studied; row order is not kept.

Genes (817): TAF7, MCL1, BBLN, RPL15, ARG1, CD46, CCND3, CD44, SRP14, HCLS1, COX5B, RPL27A, RBM3, LDHA, LYN, LRP10, ACAP2, ABTB1, MCEMP1, TXNIP, RPS12, ASPH, OGFRL1, CSDE1, IL2RG, HSD17B11, CEACAM8, SERP1, BPI, CDC42SE2, AZIN1, RPS24, KLF2, PELI1, TNFAIP8, B4GALT5, WAS, UBA52, ADD3, RPS10, RIPOR2, SELENOK, KDM7A, YPEL3, ATP6V0D1, PHC2, GCA, DDX17, CD164, POLR2L, EHD1, CYBA, ORM1, TCN1, GNB1, CFL1, GSN, SLC40A1, ZNF106, APMAP, IGF1R, GYG1, LILRA5, RTN3, FOSB, FLNA, FKBP1A, NUP214, REEP5, CAP1, MORF4L1, RPL21, RPL41, RBM8A, WASF2, ANXA1, PREX1, DAZAP2, KLF7, MAP1LC3B, BCL2A1, HNRNPK, VAMP2, TXN, MARCKS, CD24, MACROH2A1, UQCR10, PPM1B, LAMTOR5, MT-CYB, RPS3, EEF1A1, GADD45A, HMGB1, SHOC2, CAT, SELL, NCF2, CD177, TPI1, FAU, RBM5, RPL37, USP10, RPL13A, IDI1, SAMD9L, UBN1, ICAM3, GNG5, LPGAT1, SNX10, CXCR4, MLF2, PTPRC, BASP1, RPS20, RPS2, LILRB3, VASP, CLIC1, COX7C, TALDO1, RPL6, ASAH1, LCP1, ZFP36L2, MAP2K3, SH3KBP1, TPM3, AGFG1, CKLF, CAST, KBTBD6, NDUFA1, HNRNPA2B1, RPL13, EPB41, TUBA4A, CLEC12A, C11orf58, CD55, SFXN1, FTH1, ATM, EVI2B, EIF4G2, LTF, PCMT1, EEF1D, CAPZA1, HLA-B, RPL18, MT-ND1, MTPN, ITGAM, BAZ2B, CXCL8, LRRFIP1, ATP11B, BOD1L1, NCOA4, CDC42EP3, SH3BGRL3, CAPZB, PFKFB2, CCDC85B, IFIT3, IKZF1, ARPC5, TBCA, FLOT2, PRAM1, DDX5, MYADM, NUP58, FAM107B, MT-ND2, MOB1A, RAB10, GRK6, RBX1, TOB1, TMEM91, PTBP3, PRMT2, GLIPR2, PLP2, HNRNPA3, CEACAM1, ATP5MJ, TRIR, CDC42, TPT1, RGS18, LSP1, CKAP4, CDC42SE1, GNAS, RPS11, IL1R2, ZFP36, PSTPIP2, RPL9, FRAT2, SLC16A3, TMEM170B, COX7B, RAB27A, RPL32, POMP, COX4I1, CIRBP, TSPAN2, GNAI3, TUBA1A, ARPC3, PAG1, MYH9, CCNL1, HMGB2, JUNB, HP, SERPINB10, CTSD, WAC, ISG15, ATP5IF1, YWHAZ, LAMTOR4, WDR1, MX2, SPG21, XAF1, CARD16, CFP, CHCHD2, LAMTOR1, ARPC1B, RPS25, RPLP2, RPL23, TMBIM6, ZNF207, FCAR, IGSF6, TYMP, ADAR, MBNL1, ANXA3, N4BP2L2, RAP1A, PNRC1, PRKCB, RPL27, UQCRB, CALM2, RPL14, CLEC4D, FPR1, NKG7, BIN2, APOBEC3A, SRSF9, ENY2, MT-CO1, IFITM3, PCBP1, SULT1A1, PGLS, CAPZA2, EIF4B, C3AR1, BTF3, FBXL5, MED13L, RBM39, SLA, CD302, QPCT, GNB2, CSTB, ATP6V1G1, HSP90AA1, RAB18, HSPA1A, PTPN6, CSGALNACT2, RSRP1, PAIP2, RPS15A, IVNS1ABP, MMP8, IRF2BP2, PRKAR1A, NICOL1, ARLN, OSBPL8, RHOB, H2AC6, RPL22, DUSP1, TMEM123, TMSB4X, PLSCR1, RPS6, DOCK2, CYSTM1, ACSL1, COX7A2L, ARHGAP30, TMBIM4, FYB1, RBMS1, UGCG, SON, RPL36, LYPLA1, SCPEP1, R3HDM4, CDA, CLC, SYNE1, OSTF1, STAT1, CYRIB, UQCR11, ATP5MK, CD53, IDS, RAC2, CEBPB, MNDA, TAGAP, S100P, PLAC8, IRF1, OAZ1, CLINT1, BNIP2, TES, CTSS, TAPBP, HLA-E, CCNDBP1, PIP4P2, CMIP, SUB1, G0S2, PGD, ACTR3, B2M, PRPF38B, ARL8A, RPS7, LYST, RASSF5, ATP6AP2, STK17B, STX3, GPR160, RPL26, MEGF9, RNF130, GPAT3, TFF3, FTL, ATP5F1E, DENND3, CYBB, PFN1, MAP4K4, PAK2, FCN1, ZNF394, PPP2R5C, ARHGDIA, MAPK14, LIMS1, PPP1R2, XRCC5, HSBP1, VNN2, NABP1, NCF1, PGLYRP1, CCNI, IFI44L, RBP7, S100A9, IL17RA, RPS29, HNRNPC, PGAM1, PNISR, PSMB9, HCST, ATP6V0E1, LAMP1, ABHD5, LAPTM5, PPP1R12A, RNF149, SDCBP, SERPINB1, FGR, RPL36AL, BRI3, PADI4, DUSP6, HNRNPH1, RETN, GMFG, COX6B1, CCDC125, PCBP2, H2BC21, TNRC6B, MXD1, RGS2, CERT1, PLEK, NDUFA11, SLC2A3, MT-ND3, PKM, PABPC1, RPL39, LITAF, TAX1BP1, YPEL5, GTF2I, EIF2AK2, KIF5B, GABARAPL2, RPL29, CD93, SAMSN1, LBR, RPL7A, CALM1, BCLAF1, STAT3, ACAP1, RAB11FIP1, SRGN, CEP350, SVIP, FKBP5, MT-ATP6, IRS2, CTBS, RGS19, S100A4, KIF1B, C5AR1, HEBP2, ADGRG3, UBL5, PPP1R15A, CPEB4, SLC71A2, PPP3CA, ATP5ME, SQOR, GABARAP, VMP1, RPL35A, LIMD2, ACTB, RAD21, TSPO, DHRS7, GAPDH, GLRX, TRIB1, NPTN, LYZ, COTL1, WTAP, CLEC4E, MAP3K2, NDUFB1, RPS26, RPS3A, ACTR2, RPL8, MYL6, PET100, CLK1, HLA-A, MT-ND4L, COX7A2, TRAPPC1, SYNE2, LCN2, GNAQ, RPL10, STAG2, TLN1, MAPK1, CYFIP2, RPS23, PLCG2, RPS13, BLTP1, IFI6, ACTG1, HMGN2, SPI1, RSRC2, RPL28, GNAI2, PROK2, BTG1, RPL30, RPS18, PSME1, WSB1, RPLP1, SOD2, SAT1, ELF1, CREBRF, PPP2R5A, PPP1R18, COMMD6, ERO1A, MMP25, AGTPBP1, PTGS2, CPNE3, EIF5, IQGAP1, C6orf62, ROCK1, HP1BP3, SP100, MSL1, GPSM3, CAPG, LENG8, PPP1CA, RPS14, COXFA4, SKP1, RPL19, SUMO2, JUND, RPL34, SFPQ, ARPC4, MYL12A, PLXNC1, CITED4, ITM2B, ITGB2, KLF6, ARL6IP5, RPL7, LTA4H, SLC11A1, PJA2, ELOB, CHMP2A, RPS27, ALOX5, ARRB2, ACTN1, NACA, LTB, STK38, HBB, VCL, UBE2D3, LST1, CAMP, TMEM154, ANXA11, RTF2, MT-CO2, CNN2, TRA2A, CFLAR, LPCAT2, RAB5IF, HMGN1, TMSB10, PRDX5, SF3B1, SRSF2, RNF213, EFHD2, YTHDC1, RGL4, SH3BGRL, LAMP2, TYROBP, MTDH, CD63, RPS28, CYLD, RHOA, COX17, BNIP3L, ZFAND5, IER2, EMP3, CBX3, RASSF2, NOP10, MYL12B, UBR4, H2AZ1, YWHAB, ATP6V0B, PDZD8, CLEC4A, SEC62, SORL1, METTL9, RIOK3, SEPTIN7, ROMO1, MT-CO3, TSC22D3, SERINC3, EP300, HIPK2, PRR13, MKRN1, EMB, RTN4, SRSF5, ADGRE5, DBNL, RPS15, WIPF1, DEFA3, FCER1G, HERPUD1, CSF3R, GDI2, RAC1, UBC, MSRB1, C1orf162, RAP1B, FAM177A1, EIF1, BZW1, KLF13, OGA, PAPOLA, CSTA, PSAP, NFKBIZ, PYCARD, GNG2, SERINC1, BAZ1A, PYGL, STXBP2, PHF20L1, RACK1, BCL6, MYO1F, NTNG2, TOMM7, S100A6, ATP5MG, OST4, SKAP2, TMOD3, CRISP3, NFKBIA, SLC37A3, SNRK, RPL37A, SRSF3, ARHGDIB, VNN1, BST1, ARHGAP9, ID2, MT-ATP8, SERPINA1, RPL12, NFIL3, RPS21, RSL24D1, ALOX5AP, LASP1, SNX3, PLBD1, VAPA, TGOLN2, TM9SF2, PSMB3, CELF2, HLA-C, CDKN2D, FOLR3, SMAP2, AGTRAP, SPTLC2, SERF2, PTPRE, PHACTR2, BLOC1S1, RPS8, TGFB1, HELZ2, CEBPD, SP110, SF3B6, IFI16, LGALS3, MMP9, MSN, NCF4, STK4, FOXO3, RAB7A, SF1, OLR1, DDX3X, AP1S2, COX6A1, H3-3B, SMCHD1, PPIG, RBPJ, RPL11, MT-ND4, RPS27A, S100A8, USP15, RAB31, MX1, RPL17, GRN, G6PD, SEC61G, SCAF11, ZMAT2, YME1L1, ENTPD1, RPS9, PTP4A2, RNF145, UGP2, TMA7, JDP2, JAK1, TMX4, CMTM6, CA4, HNRNPL, LRRK2, FMNL1, TRA2B, TLE4, NIN, MGAM, C19orf38, VIM, NAMPT, CTSH, S100A12, VSIR, PGK1, MIDN, ANP32A, GGNBP2, CCPG1, PDXK, H3-3A, CAMKK2, KBTBD7, CORO1A, CNPY3, IRAK3, RPL38, RFLNB, CYP4F3, WNK1, TKT, GSR, FPR2, FCGR3B, IFITM2, ATP2A3, UBE2B, STOM, NDUFA13, RHOG, ZYX, FOS, HNRNPU, CD37, TIMP2, SEC61B, MT-ND5, ORAI2, RPL24, S100A11, RPL5, NEDD8, PTEN, ATF4, HIF1A, PSMA7, ADSS2, PFDN5, ARPC2
Column: EMS152526-supplement-Supplementary_Tables.xlsx-Table_S33-Unnamed_24
Caption: of PB or BM samples from control subjects and age-matched individuals undergoing G-CSF treatment (**Supplementary Tables 1-6**)

Genes (774): UBE2R2, PLSCR1, TMEM50A, HNRNPU, PRRC2C, TUT7, PGD, FYB1, NAMPT, AGTRAP, LIMD2, CPPED1, MTPN, FAM120A, CCNL1, MBP, RHOB, LRRC25, PCBP2, GABARAP, EIF2AK2, LRRK2, STXBP2, IDS, XPO6, AIF1, PPP2R5C, CYRIB, UBL5, ABHD5, IL2RG, RPL41, PDLIM7, ANXA3, JPT1, CASP4, PJA2, ZC3HAV1, GLRX, PPP2R5A, LCP2, LACTB, TYROBP, UBN1, MT-ATP6, DRAP1, NDUFA1, STAG2, DDX3X, GABARAPL2, PFN1, NR3C1, EP300, PLXNC1, H3-3A, PRKCB, SMAP2, SAMD9, CXCR2, RNF24, USP3, S100A11, CFLAR, HNRNPA3, SLC25A37, CHMP2A, PPP3CA, RAB27A, CR1, RTN4, CPD, FGR, ZYX, TNFSF10, SLC11A1, KCNJ15, RGS2, TRIM22, IRF2, SELPLG, BNIP3L, MT-ND4L, PICALM, PRKAR1A, NDUFB1, LTB, PCBP1, MOB1A, LIMK2, AQP9, TREM1, COX5B, LITAF, CCPG1, STK17B, PLK3, RBM47, PNRC1, TGFB1, LAMTOR4, QPCT, TRIB1, GK, ANKRD44, MT-CO3, IFI44L, ZFP36L1, EMP3, MORF4L1, CSGALNACT2, MX2, PLP2, FGL2, SLA, CSTA, ATP6V0E1, HERC5, ATP2A3, APLP2, UBE2B, ITGAM, HLA-E, PFKFB3, STX3, RAB7A, ADAR, NIN, VIM, NT5C3A, ACTR3, ATP5MJ, QKI, TRIM38, NINJ1, JUNB, ARPC2, GCA, WAC, ZNF281, PHC2, APOBR, JMJD1C, ARHGAP9, PIM1, OGA, NFIL3, VSIR, CTSD, P2RY13, RPL28, CD93, CDC42EP3, RPS25, IL1R2, IRS2, SEC14L1, PSMB3, ARHGDIB, FPR2, FFAR2, APOBEC3A, CREBRF, MT-ND5, TLN1, ACAP2, LYN, TMEM123, VAMP2, CXCL8, HMGB1, ARPC1B, GRN, NIBAN1, CXCR4, RPS27A, RPL19, ANP32A, CKAP4, IFI16, ATP6V1G1, ANPEP, PROK2, GAPDH, ARHGDIA, LRP10, PSTPIP2, CDC42SE2, EFHD2, ATP6V0D1, BCL6, FKBP1A, HEBP2, TSEN34, PLEK, MYL12B, LST1, ITGB2, IQGAP1, KDM6B, TIMP2, CALM1, SH3GLB1, MT-CO1, ARHGAP26, IGSF6, RSRP1, TUBA1A, CDKN2D, MCL1, HLA-C, PAG1, C5AR1, NUP214, GLUL, KPNB1, CNN2, FLOT2, DDX5, SHKBP1, RGL4, CCR1, LSP1, UBE2D1, SNX18, CAPZA2, PTP4A2, KLF2, CMTM2, SUB1, CSF2RB, TYMP, TPM3, SLC12A6, ALOX5, SRGN, RBPJ, BOD1L1, GABARAPL1, ADM, CFL1, HNRNPA2B1, IFNGR1, BNIP2, RNF149, RAF1, RASSF5, SMCHD1, H3-3B, DHRS7, BASP1, YPEL5, MAP3K2, RPL37, USP15, N4BP2L2, PLCG2, ATG16L2, NFKBIZ, MCEMP1, NABP1, OSBPL8, SLC6A6, CAP1, ISG15, SDCBP, JDP2, TSPO, LILRA5, TXNIP, DDX60L, SHOC2, CNPY3, HSPA6, GNG5, ICAM3, CD46, PTPN6, PELI1, TLR2, CD37, SNX10, SPI1, GNAS, PFDN5, FOXO3, SRP14, ACTG1, NCOA4, DEFA3, TMX4, MAP1LC3B, RPS16, TPT1, N4BP1, EPSTI1, S100P, UBALD2, PARP8, RPL36AL, RPS14, SRRM2, PTGS2, CD63, ELOB, H2AC6, SF1, ARID4B, MACROH2A1, FMNL1, NUFIP2, IL1RN, KLF6, CSTB, CYBB, RPS29, ADGRE5, EVI2B, GNB2, IER3, ZFP36L2, TUBA4A, SHISA5, RICTOR, GYG1, IGF2R, MYH9, VASP, SF3B1, RB1CC1, RHOA, FAM8A1, GPSM3, MYO1F, FRAT2, EEF1D, RBMS1, RAC1, HSPA1A, CDC42, HYCC2, LY6E, ARHGAP30, SEPTIN7, RPS27, CPEB4, TMEM154, JAML, HSD17B11, IL4R, EIF1, RPS15A, TMBIM4, ARPC4, ACSL1, TAP1, ARG1, PARP14, LAMP2, CASP1, CAPZB, SERINC3, FTL, BAZ1A, CHD1, IFITM1, MT-ND1, RGS19, ADD3, SIRPB1, FCGR3B, EPB41, RAC2, MIER1, MYADM, IER2, MMP25, TNFRSF1B, PTPRC, WDR26, RPL34, SLCO3A1, MAP4K4, ZDHHC18, TLR4, BIN2, AKAP13, CSRNP1, PSAP, TKT, CNBP, DDX17, PADI4, SPAG9, TAPBP, CMTM6, FNDC3B, RNF13, TLE4, BTG2, PTBP3, S100A9, MXD1, HMGB2, VMP1, CLEC4E, MAP2K3, TMBIM6, FLOT1, DOCK5, VNN2, RNF130, SORL1, WAS, CORO1A, GBP1, UBE2L6, ZEB2, UBE2J1, IRF1, CREB5, PREX1, PRR13, NOP10, B2M, METTL9, XAF1, FPR1, TGOLN2, UBE2D3, ATG3, MSRB1, PYGL, RNASET2, PER1, ERGIC1, NUMB, MCTP2, CYTIP, AGFG1, NCF1, TRIM25, EHD1, CCNDBP1, CSF3R, CXCR1, SAT1, TIMP1, TALDO1, ARPC5, ROCK1, FOSB, PECAM1, LRRFIP1, TNFAIP2, DNAJB6, LASP1, NFE2, SQSTM1, MBNL1, DUSP1, GNAI3, NFKBIA, PHACTR1, SAMSN1, CPQ, RBP7, TNFSF13B, S100A8, ACTB, PAPOLA, ALOX5AP, NCF2, TMA7, HLA-B, YWHAZ, R3HDM4, ABTB1, TDP2, RPS26, PPP1R12A, NMI, PIK3AP1, SNRK, KMT2E, BCL3, WSB1, LYZ, PIM3, GNB1, PGS1, TSC22D3, SERPINB1, ASAH1, FCGR1A, CYBA, ARLN, CDA, MAPK14, CCND3, DOCK8, TET2, RTN3, FKBP5, DOK3, SLC16A3, IFITM2, SERF2, CYSTM1, GNAI2, SYF2, GLIPR2, TAX1BP1, IDI1, CDC42SE1, FAU, MT2A, LRG1, YWHAB, PHF20L1, ADGRG3, RPL11, SKAP2, CTSS, RNF213, LAPTM5, FOS, ORAI2, SRPK1, HBB, DNAJA1, PSMB9, MED13L, SERPINA1, RASSF3, PAK2, GLIPR1, IFNAR1, CLEC2B, IFIT2, LBR, PPP1CB, MNDA, IFIT1, ETS2, EMB, PRELID1, HLA-A, ELF1, SSH2, ANXA11, CMIP, HNRNPC, BAZ2B, LCP1, GTF2I, MSN, LPGAT1, CLIC1, KIF1B, MT-ND2, MYL6, RPL9, PGK1, HSP90AA1, IFI6, TNFRSF1A, C6orf62, RPLP1, RHOG, ALPL, SRSF5, CD53, WIPF1, ISG20, OAZ1, PPP1R18, HAPSTR1, FCER1G, STAT1, PCNX1, UPF2, OSM, COTL1, CAPZA1, CTBS, SON, IFIT3, RALB, TOB1, ATP5MG, SH3KBP1, CD55, ATG2A, TAF7, MT-ND3, MMP9, SEC62, COX6B1, POMP, HCK, MSL1, HIF1A, ARRB2, IFITM3, BCL2A1, RPL21, TMSB4X, LPCAT2, USP10, MME, STEAP4, NAIP, MT-ND4, CEBPD, NFE2L2, YPEL3, MBOAT7, IFNGR2, AGTPBP1, SOCS3, RESF1, SERP1, RIPOR2, RBM39, GBP5, APOL6, S100A12, CARD16, CEBPB, RAB8B, PTPRE, FTH1, S100A6, SP110, PTEN, TMSB10, ENTPD1, MX1, TSC22D4, ATP6V0B, IRAK3, SELL, CBX3, STAT3, BACH1, ACTR2, SERINC1, LILRB3, RAB31, H2BC21, MARCKS, GRINA, PLBD1, RAB5IF, RASSF2, PYCARD, CSNK1D, GNAQ, RAB11FIP1, GBP2, UBC, RPS28, ANKRD13A, FCN1, GRB2, BTG1, PPP1R15A, CCNI, DAZAP2, RGS18, FKBP8, RPS11, MEGF9, CLEC7A, RAD21, RSAD2, PARP9, FAM107B, HCLS1, NACA, RAP1A, IFRD1, SP100, DENND3, ANKRD12, TXN, STK4, CYTH4, GMFG, NRBF2, IVNS1ABP, RPL30, FCGR3A, SLC2A3, RFLNB, CIRSR, SOD2, APBB1IP, TAGLN2, PNISR, PLAUR, MAPK1, CKLF, LMNB1, EIF4G2, DYSF, ELOVL5, LYST, SH3BGRL3, ADAM8, TLR1, TNRC6B, CYP4F3, RNF10, G0S2, SYNE2, ATP5F1E, MT-CYB, BRI3, CYLD, PBX2, TLE3, ZFP36, JAK1, OGFRL1, THEMIS2, SCAF11, RPL38, ASAP1, RPS9, ACTN1, OSTF1, JUND, IL17RA, PGLYRP1, H2AZ1, FCGR2A, TNFAIP3, SNX3, CD44, UQCR11, EEF1A1, ARPC3, PSME1, HNRNPK, RPS24, MT-CO2, FBXL5, BCLAF1, PPP4R2, VAPA, IFI44, MYL12A, PABPC1, JUN, LY96, BLOC1S1, RPL39, RIOK3, MGAM, MIDN, CELF2, CST7, UBA52, GPCPD1, S100A4, SARAF, ITGAX, DDX6, NCF4, FOSL2, NADK, CALM2, ITM2B
Column: EMS152526-supplement-Supplementary_Tables.xlsx-Table_S33-Unnamed_32
Caption: of PB or BM samples from control subjects and age-matched individuals undergoing G-CSF treatment (**Supplementary Tables 1-6**)

Genes (587): LY6E, IRS2, IL1RN, NUMB, YPEL3, RPS6KA1, WIPF1, MED13L, STAT1, ATP6V0B, RPL34, PRR13, TMSB4X, RNF130, APOBEC3A, BTG2, PSMB9, S100A11, MBNL1, TMEM123, ARPC4, ACTG1, NADK, UBE2B, GPSM3, CARD16, ARHGAP30, LRG1, P2RY13, ARHGDIB, RICTOR, BOD1L1, TLE3, MYL12A, GBP2, NMI, HLA-C, DOCK5, MAPK14, ZFP36L2, SRGN, MT-CO1, PABPC1, IGF2R, RBMS1, BCL6, MAPK1, ITGB2, NRBF2, SMAP2, PTPRE, DDX5, TGFB1, ALOX5, LRRK2, TSEN34, ZFP36L1, CPPED1, STXBP2, GRN, GNB2, G0S2, LSP1, FNDC3B, ADGRE2, RNF13, LPAR2, RASSF2, ABHD5, CIRSR, S100A12, CASP1, PLSCR1, IER2, DENND3, FTL, PSME1, CYLD, SLCO3A1, RNASEK, CLIC1, RPL30, OGFRL1, CAPZA1, CPD, ARPC2, CNPY3, NINJ1, PECAM1, ITM2B, KDM6B, SLC12A6, NIBAN1, PCBP1, PHACTR1, LAMTOR4, MAP1LC3B, IL2RG, SLC2A3, APOL6, BCLAF1, ANKRD44, C5AR1, ADGRE5, GBP1, SDCBP, RNASET2, TNFSF13B, TSC22D3, XPO6, PNRC1, SNX10, PGK1, MSN, TAP1, GNAQ, PARP8, LAPTM5, GBP5, HLA-B, MT2A, CYTH4, ZFP36, ZCCHC2, EEF1D, ZC3HAV1, MT-ND3, TNFAIP3, FTH1, HLA-E, KPNB1, ACAP2, ROCK1, TNFRSF1B, CXCR2, RPS6KA5, CEBPD, RPL41, MAP2K3, TNFRSF10C, EIF1, ACSL1, SSH2, BCL2A1, CXCR4, SAMSN1, IRF7, LYST, SP100, WAS, RAF1, TALDO1, PLEK, MAP3K2, IQGAP1, CCNDBP1, RTN4, CD53, RHOB, CREB5, FRAT2, CD46, SCAF11, TNFAIP6, PREX1, MT-ND2, OAZ1, ZEB2, SELPLG, CXCL8, WAC, SLC11A1, MT-ND4L, FCGR3A, ARID4B, MMP9, KLF2, TAGLN2, SHKBP1, ACTN1, SF1, IFITM2, FKBP1A, CSF3R, BAZ2B, MT-CO2, TMEM154, CLEC2B, MTPN, SLC16A3, MEGF9, AQP9, BASP1, SAT1, HIF1A, IVNS1ABP, JUNB, RBPJ, CXCR1, NCOA4, PTGS2, RESF1, RASSF5, RTN3, ARHGAP26, GTF2I, PPP2R5C, CKLF, ANKRD12, SLC25A37, PGGHG, LTB, CDC42SE1, MYH9, PIK3CD, TXNIP, PYGL, NFKBIZ, NABP1, LBR, S100A9, CDKN2D, PTP4A2, GAPDH, FBXL5, PICALM, PIM3, SLC6A6, H3-3A, LAMP2, NFKBIA, ADGRG3, TRIM25, NCF4, FYB1, XAF1, TKT, DUSP1, OGA, COTL1, TSPO, USP10, EVI2B, SELL, STAT3, SORL1, VNN2, TUBA1A, UBE2D1, DDX3X, ARPC1B, MYADM, STK17B, CYRIB, TRIB1, CSRNP1, CTSS, PDLIM7, EFHD2, TAPBP, CDC42SE2, PTPN6, MYL6, PRKCB, PRKAR1A, DDX60L, CAP1, TREM1, IFI44L, UBE2D3, EPB41, GK, EGR1, SOCS3, JAK1, MT-ND5, TRIM38, SF3B1, EIF5, MYL12B, IFIT1, CCNL1, CD93, ATP6V0D1, ARHGDIA, EIF2AK2, CNN2, CPEB4, IFI16, CDC42, KCNJ15, CCNI, MX2, IGSF6, ATP5F1E, PHF20L1, IFIT2, IL1RAP, PKN2, FCGR2A, OAZ2, RSAD2, KLF6, NAIP, OSBPL8, TNFAIP2, CSF2RB, TNFSF10, FPR2, EHBP1L1, CD63, MXD1, FAM133B, MSRB1, B2M, ARHGEF40, CALM2, S100A4, CREBRF, JUND, UBC, ABTB1, CD44, RAC1, NFE2L2, ADAR, GPR65, RNF149, SERPINA1, HCLS1, PPP1R18, HYCC2, HNRNPA2B1, CFLAR, PNISR, AIF1, TRIM22, VASP, RAC2, FCGR3B, UBA52, HCK, MT-ND4, CCR1, EP300, MYO1F, VIM, H3-3B, TPM3, MX1, PIK3AP1, JAK3, H2BC21, RSRP1, CSNK1D, ERBIN, BACH1, ASAP1, LY96, BRI3, GNG5, SRSF5, ISG20, RAB11FIP1, ATG16L2, CELF2, ERGIC1, IL1R2, SMCHD1, TMSB10, RAB31, SQSTM1, ST8SIA4, HNRNPK, H2AC6, MARCKS, TNFRSF1A, YWHAB, IRF1, PLCG2, LST1, FCER1G, GRB2, PELI1, PAK2, MMP25, MT-CO3, MBOAT7, HMGB1, JAML, MOB1A, CORO1A, FAM8A1, FFAR2, GNAI2, ACTR3, MSL1, LIMK2, CLEC7A, LCP2, SNRK, SGK1, ARPC3, CFL1, GMFG, N4BP2L2, ALOX5AP, LYN, MBP, CASP4, SPAG9, IDS, IFRD1, MNDA, PLAUR, DNAJA1, HSP90AA1, ACTR2, ATP2A3, PTPRC, MME, RNF10, STEAP4, GLUL, RHOA, EPSTI1, CEBPB, LCP1, HLA-A, BTG1, S100A8, MCL1, CFD, DDX17, SEC14L1, ZDHHC18, CYBA, HNRNPA3, IL4R, GCA, QKI, PTBP3, HBB, CTBS, TMBIM6, VSIR, VMP1, FOXO3, VAMP2, MT-ATP6, UBALD2, LRP10, MAP4K4, PHC2, DAZAP2, MCTP2, RNF213, SH3GLB1, PSAP, CDC42EP3, LITAF, TMA7, PJA2, SPI1, NCF2, IL17RA, NFIL3, IL13RA1, JMJD1C, ARRB2, PTEN, IFI6, MT-ND1, CKAP4, SERPINB1, VAPA, PROK2, R3HDM4, SOD2, RPS9, ADAM8, RAP1A, SP110, CHD1, FGL2, LILRB3, YPEL5, LRRFIP1, SKAP2, PPP1R15A, NFE2, PLK3, C6orf62, ISG15, TLE4, SAMD9, PARP14, STX3, HNRNPC, SUB1, ANXA11, UBN1, RIPOR2, NOP10, FMNL1, AKAP13, CCPG1, ARLN, PCBP2, CD37, NCF1, SEMA4D, LYZ, TUT7, CYSTM1, IFIT3, ALPL, RHOG, HERC5, MOB3A, ITGAX, SHISA5, MIDN, ACTB, UBE2R2, RGS2, HNRNPU, PLXNC1, CCDC88B, FOSB, TET2, ENTPD1, WSB1, FGD3, CMTM6, TLR2, MT-CYB, FPR1, IFITM3, ANP32A, TYROBP, FLOT2, RPL28, USP15, ICAM3, STK4, RYBP, RBM23, DOCK8, FAU, PPP1R10, SH3BGRL3, FGR, YWHAZ, LASP1, CXCL1, CD55, IFI44, RPL39, SLA, BAZ1A, PXN, CMTM2, TPT1, PARP9, TNRC6B, RASSF3, ARHGAP9, ELF1, NAMPT, S100A6, S100P, NT5C3A, ARPC5, PAG1, PFN1, RPL37, FOS, CYP4F3, RBM47, TYMP, RBM39, RNF24, RGS18, ASAH1, HAPSTR1, SON
Column: EMS152526-supplement-Supplementary_Tables.xlsx-Table_S33-Unnamed_40
Caption: of PB or BM samples from control subjects and age-matched individuals undergoing G-CSF treatment (**Supplementary Tables 1-6**)

Genes (165): FCER1G, RPL13, CHI3L1, RPS11, RPL37A, CEACAM6, HBA2, VIM, FGR, PRMT2, HNRNPR, RPS9, RPL23, RPS18, BTG2, H2AZ1, JUNB, PCNA, RPL8, PTBP3, SET, CBX3, RPLP2, MT-ND1, PLCG2, ZYX, HMGB1, H4C3, EIF4EBP2, SERPINA1, TMBIM6, PGLYRP1, NDUFA13, TRA2B, FTL, RPL7A, IKZF1, MT-ATP6, BRD2, CORO1A, ANXA3, ENY2, RGCC, LCN2, HMGN2, CYBA, ANP32E, UBC, RPL5, LCP2, JUN, FBXO5, GSN, ACTB, HLA-A, RPS26, LSM3, JUND, SERF2, TPT1, HMGB2, CFLAR, HAPSTR1, STMN1, ZFP36, DDX5, ARL6IP1, FOLR3, SRGN, RPL39, GMFG, RPL14, APMAP, HP, SPI1, LYZ, NASP, MT-CYB, S100A9, EIF4B, NUCB2, MCEMP1, ANKRD28, FYB1, TSPO, RSRP1, ABHD5, ALOX5, CAMP, HBB, RACK1, DEFA1B, TUBA1B, TCN1, DUSP6, FAM111A, S100A6, MT-CO1, PTPN7, H2AZ2, TUBB, HNRNPA3, RPL37, RPA3, HNRNPC, ITGB2, CDC50A, RPL13A, OLFM4, ALOX5AP, S100A11, MGST1, RPL15, RPL18, ZFP36L2, RAD21, MMP8, COTL1, CSTA, ZNF791, PTBP1, DUT, RAC2, TOP2A, RPS29, UBE2D3, MT-ND2, HNRNPH1, CNPY3, RPS14, HLA-B, CCND3, RPL27, RPS19, CTSD, CITED4, CCNL1, SMC4, SLC2A3, H1-0, HMGN1, SURF4, CXCR4, IFITM2, SEPTIN7, RPS2, RPL27A, RPS17, MSRB1, PGD, RPL3, IER2, CD37, TMEM123, RPS27, NKG7, DEFA1, NCF4, RPL11, MTDH, NDUFA11, ARPC5, PTMA, RPL36, TYMS
Column: EMS152526-supplement-Supplementary_Tables.xlsx-Table_S34-Unnamed_8
Caption: of PB or BM samples from control subjects and age-matched individuals undergoing G-CSF treatment (**Supplementary Tables 1-6**)

Genes (248): IL1R2, IL17RA, PLP2, RETN, RPS10, IFITM2, ALOX5AP, RBM8A, CITED4, OLFM4, GCA, RPS17, CCND3, ATOX1, CORO1A, FYB1, CAMP, SRSF3, RAB11FIP1, MCL1, TKT, BPI, FES, RPS14, KLF6, SERPINB1, MT-CO1, RPLP2, BZW1, CHI3L1, SUB1, ACTR2, S100A11, CXCR4, ATP6V1G1, HLA-B, B2M, SPI1, CALM1, PAK2, CTSD, SERF2, TYROBP, JDP2, JUNB, RPS15, RPS11, CYP4F3, ANXA1, PGLYRP1, VASP, KBTBD6, TALDO1, FOLR3, IVNS1ABP, ZBTB7A, LYZ, PLCG2, FPR1, FTL, DDX5, BLTP1, UBC, SRGN, COMMD6, SNX10, RPL17, GPSM3, GRK2, RPL18, ZFAND5, SLC38A2, RPS19, FKBP1A, SERPINA1, CHIT1, SEC61B, HIPK1, S100P, LAPTM5, UGP2, MYO1F, MAP2K3, LPCAT2, HNRNPA1, SAMSN1, RPL41, RAB27A, MT-ATP6, CMTM6, LITAF, HLA-C, KLF2, PADI4, GRN, SH3BGRL3, RPL36A, CYSTM1, FLNA, S100A6, RPS9, HNRNPH1, RPL37A, MMP8, TMSB10, RGL4, PFN1, NSUN5, SLC2A3, TRA2B, KBTBD7, HP, SYNE2, ACTN1, GAPDH, PCBP2, HSPA1A, RPS27, STK17B, EIF4B, NCF4, NDUFA13, FAM107B, ARHGDIB, ACAP2, RPS2, DEFA3, FCER1G, LCN2, FCN1, TRA2A, RPS27L, YWHAH, MORF4L1, COTL1, SAT1, CDA, BNIP3L, FOS, SFPQ, NAMPT, ORAI2, SPTLC2, TMEM123, PKM, MT-ND1, HBB, FOSB, CD302, BRI3, LRRFIP1, RPS26, RPL37, P2RY13, TFF3, DUSP6, MSRB1, CD63, BCLAF1, GMFG, CFL1, TPT1, TSPO, CLEC12A, RAC2, RNASE2, RPL19, VAMP2, SERP1, TCN1, RPL39, HLA-A, PTPN7, PGLS, SEC61G, RPL27, COX7C, DDX3X, SYNE1, LIMS1, RPLP1, HNRNPA2B1, ENY2, ANXA3, S100A8, IER2, JUND, HSP90AA1, RPS13, VIM, TLE4, INHBA, EFHD2, NDUFA11, CAP1, GSN, MNDA, RPS18, GNAI2, MT-CO2, C11orf58, RPL31, QSOX1, JUN, TMEM63A, CYBB, TMBIM6, MBNL1, RFLNB, LYPLA1, WASF2, ADGRE5, SNX3, IRF1, CKAP4, MT-CO3, PDZD8, MT-ND3, EIF3E, CIRBP, GDI2, TSC22D3, CSGALNACT2, RPL15, CEBPD, CCNDBP1, ARL6IP5, HNRNPA3, LGALS3, PTBP3, CLK1, PIP4P2, ZFP36, OAZ1, LTA4H, S100A4, ZFP36L2, S100A9, ATP5F1E, MT-ND2, ARHGAP30, FGR, H3-3B, NKG7, CYBA, MT-CYB, HLA-E, ARPC4
Column: EMS152526-supplement-Supplementary_Tables.xlsx-Table_S34-Unnamed_16
Caption: of PB or BM samples from control subjects and age-matched individuals undergoing G-CSF treatment (**Supplementary Tables 1-6**)

Genes (870): DUSP6, KIF5B, CLK1, LAMTOR1, S100A9, TAOK1, WDR1, FLOT2, MT-ND4, CTDSP1, DAZAP2, FGR, MORF4L1, POLR2L, RETN, IRS2, RPL6, FLNA, ORM1, STOM, COX17, ADAR, YME1L1, MMP25, ACSL1, VAMP2, RAB7A, GLIPR2, RPL7, PRKCB, SVIL, TESC, GMFG, GNB2, BNIP3L, TMEM91, UGP2, FOSB, FKBP1A, TMX4, MID1IP1, HIF1A, CD63, RPL37A, SMAP2, ACTR2, H3-3A, PGD, CDA, LCP1, MTPN, CTSH, PAIP2, PTGS2, SERINC3, JPT1, PSTPIP1, RPS27A, KBTBD7, ARPC2, RAB10, GPR160, LPGAT1, WAC, AGFG1, LAMTOR5, CYFIP2, PPP1CA, DIAPH1, CERT1, RCSD1, TXNIP, ATP6V0E1, CAMKK2, NCF2, PRAM1, PLP2, RTF2, CDKN2D, LRRK2, ZMAT2, RPS2, CCNL1, CMTM2, MGAM, ARLN, CSTA, PFN1, TGFB1, MT-CO1, HNRNPH1, HSD17B11, LILRB3, RPS9, UBALD2, VASP, HNRNPA2B1, R3HDM4, UBL5, TMOD3, VPS28, GPSM3, UQCR11, FCN1, TCF25, FOXO3, VMP1, EIF4G2, EIF4B, ZFP36, PDCD10, HELZ2, EMB, ATF4, SERF2, TAF7, PDXK, ARG1, CYLD, ASPH, MNDA, LTA4H, CEP350, FAU, RPL21, PADI4, PDLIM7, LSP1, NPTN, JUN, TNFAIP8, RSL24D1, ERO1A, CNPY3, G6PD, BNIP2, OST4, ELOB, NCF1, ACAP1, HLA-A, KLF6, GCA, KDM6B, RAB31, UBN1, MT-ND5, TUBA4A, RPS3, COMMD6, COX7B, TALDO1, PSAP, ANXA3, USP15, MBNL1, SRSF2, ATP6AP2, EMP3, STK4, RNF145, ATP6V0B, MMP9, TSPAN2, SERP1, LPCAT2, MAP4K4, PTPRC, FAM107B, LIMD2, FCGR3B, GRK2, SF3B6, RPL27A, PTPRE, CD37, RPS3A, IER3, HSP90AA1, RPL19, CEACAM1, TGOLN2, CLIP1, SULT1A1, ZBTB7A, IGF2R, CCNI, CXCR4, WSB1, SLA, CD24, RGS18, RNF130, PNN, PHACTR2, TPI1, NOL7, TAGLN2, FOS, ARHGDIA, RAB8B, NIPBL, CYP4F3, SERPINA1, MEGF9, IRF1, IFRD1, TIMP2, UBE2D3, RPS11, PAK1, CD177, CARD16, CD302, RPLP1, CAPZA2, MCL1, VCL, BASP1, IQGAP1, HMGB1, RPL29, SON, EGR1, STAG2, FOLR3, MAP3K2, ANP32A, HP, TYROBP, ACAP2, TLE4, BZW1, CSTB, LYST, SOD2, CCDC85B, LAMP2, LILRA5, ATP5MJ, UPP1, KLF13, EEF1D, CAPZB, MT-ND2, IL18R1, CPD, SLC71A2, ANXA11, ZFAND5, IL2RG, TMBIM4, PTPN6, IDI1, SPG21, CPEB4, RALB, CLEC4E, PGLS, TAX1BP1, RPL24, NIN, ANKRD13A, C19orf38, RB1CC1, CD53, SELL, ZNF467, MYL12B, PGLYRP1, COTL1, KLF7, CD46, SLC2A3, FCGR2A, TSPO, SEPTIN7, BLOC1S1, SORL1, CA4, GNG5, ARHGAP30, LYZ, RNF149, AKIRIN1, PCBP2, CSDE1, EHD1, SH3BGRL3, ASAH1, DUSP1, LRP10, LIMS1, DOCK2, RIPOR2, RPL41, RPL30, UNC13D, NIBAN1, SFXN1, CEACAM8, XRCC5, LRRFIP1, HNRNPA3, GLUL, CRISPLD2, ARHGAP4, SEC61B, CD55, UQCR10, CD164, RBM39, TRAPPC1, YWHAB, FPR2, CPPED1, LGALS3, RPL10, C11orf58, BCL2A1, NFAM1, ZNF281, TMEM170B, FERMT3, GAPDH, MYH9, ATP5ME, HIPK2, ADGRE5, NDUFA1, IDS, ROMO1, CMIP, SEC62, PYGL, RAP1B, LAMP1, UBB, ZFP36L2, HMGN2, COX6B1, IL6R, TM9SF2, RPS21, PHF20L1, DBNL, PLAC8, RPS7, TRA2B, ITGB2, MMP8, CCPG1, MXD1, CEBPD, NQO2, CBX3, COX7A2, METTL9, TXN, TBXAS1, KLF2, HEBP2, ENTPD1, GNAQ, LAMTOR4, CYSTM1, G0S2, BTG2, FCAR, SAT1, RBP7, COX7C, UBR4, RASSF2, CTBS, BBLN, WAS, RGS19, MT-ND1, TRA2A, JUND, PJA2, SHOC2, HCLS1, HAPSTR1, PNRC1, EP300, HSBP1, HSPA1A, CD93, WNK1, MT-CYB, MCEMP1, SPI1, RNF24, PTP4A2, ECE1, DNAJB6, MSN, RPL23, RPL37, RPS6, PFDN5, MAPK14, LITAF, SLC11A1, C5AR1, SIRPB1, SF1, ITGAM, MT-ND3, TMA7, RPS15A, ARF1, CYRIB, PLEK, SERPINB1, GNAS, RPS23, ACTB, SNAP23, UBA52, PRKAR1A, EFHD2, NTNG2, COX6A1, KDM5A, SUMO2, CSGALNACT2, COX4I1, RPLP2, NUMB, ADD3, PET100, PRDX5, GOLGB1, GNB1, PPP2R5A, RAD21, UQCRB, EIF5, MED13L, ULK1, RPL39, LYPLA1, HCST, MACROH2A1, JAML, CAPG, BRI3, ACTR3, MARCKS, FCER1G, NDUFA13, CFL1, FTH1, NFKBIA, RPS28, MAPRE1, PROK2, BTG1, STAT3, LILRB2, SUB1, CLIC1, EIF1, RPL18, PLXNC1, CDV3, CAB39, DDX6, GNG2, SDCBP, CYBA, NBEAL2, YPEL5, RPL8, AGTRAP, LGALS1, FGL2, CARS2, PPP1R15A, TMBIM6, EIF2AK2, MYADM, JAK1, TSNAX, SRSF5, HLA-E, MAPK1, ABHD5, HNRNPK, B2M, CLEC4A, RPL13, RNF10, SCPEP1, MGRN1, CTSD, RPL38, S100A12, CREBRF, LDHA, RTN4, RPS25, UBE2B, ARPC5, PPP1R12A, RAC2, RSRC2, PABPC1, RAB11FIP1, RACK1, RPL14, CPNE3, SELENOK, RPS15, CLC, YWHAZ, HMGN1, LAPTM5, RGS2, LENG8, RPL5, TPT1, BPI, C1orf162, TRIR, FRAT2, MYL12A, APLP2, ADSS2, CLEC12A, REEP5, JUNB, RHOA, ATP6V1G1, COX5B, IL1R2, ATM, PPP2R5C, RFLNB, SPTLC2, VSIR, MIDN, EVI2B, CAPZA1, APMAP, KIF1B, CCND3, IL18RAP, PHC2, PRPF38B, RPL26, RGL4, MSL1, CLEC4D, GRK6, CCNDBP1, AZIN1, STX3, RPS10, PTK2B, CAMP, ALOX5AP, RPS27, OGA, RBMS1, RHOB, GAPT, BST1, MT-ND4L, CTSS, ACTN1, ATP11B, PSMA7, NUP214, HBB, TPM3, PGAM1, MT-CO2, MAP2K3, MBOAT7, OSTF1, KIDINS220, SMCHD1, PREX1, CORO1A, HNRNPC, RPL11, ARPC3, GABARAP, CALM3, RPS26, RTF1, BOD1L1, PFKFB2, RPL27, GADD45A, DYSF, GLIPR1, NHERF1, ATRX, MT-ATP6, IGSF6, TMSB4X, OAZ1, ARPC4, CCDC125, IL4R, VIM, ARL6IP5, SAMSN1, POMP, GGNBP2, CAP1, ATG2A, MT-CO3, RBM8A, C3AR1, IKZF1, PADI2, RSRP1, RPL7A, GSN, TKT, GNAI2, RAB3D, LST1, ENY2, NFKBIZ, JDP2, PPP1R18, RPL17, RAC1, TOMM7, AGTPBP1, H2BC21, RAB18, S100A11, QPCT, CACUL1, FYB1, CKLF, S100P, CRISP3, AP1S2, PSTPIP2, RPS16, SNX3, LYN, GPAT3, SLC16A3, ITM2B, FBXL5, PNISR, ZNF394, EPB41, IVNS1ABP, RPS14, TBCA, CKAP4, WASF2, SNX10, NACA, RAB27A, TAPBP, TOB1, PRR13, SRSF9, CSF3R, RPL36AL, BIN2, GRN, KDM7A, FKBP5, DDX5, ARRB2, RHOG, MOB1A, SH3KBP1, RPL36, IER2, PTEN, ADGRG3, S100A6, ALOX5, DHRS7, FMNL1, PGK1, MYO1F, SKP1, TMED5, SVIP, CELF2, SKAP2, COX7A2L, HLA-C, BAZ1A, TSC22D3, RPL12, TUBA1A, CYBB, SEC61G, RPL9, SLK, SCAF11, USP10, BTF3, PDZD8, HNRNPU, RPL34, PAG1, HLA-B, PKM, CIRBP, MYL6, PPP3CA, SRSF3, SLC40A1, PCMT1, WIPF1, CFP, S100A4, ADAM8, RPL32, UBC, KBTBD6, CALM2, RPS20, CD44, RPS13, CR1, ZNF207, LBR, YPEL3, LTB, S1PR4, PTBP3, STK17B, MX2, FPR1, IRAK3, MAP3K3, TES, ICAM3, GNAI3, TPST2, RPS12, RPL15, RESF1, H3-3B, CEBPB, H2AC6, ATP5F1E, TMSB10, CST7, SF3B1, RPL35A, HMGB2, RNASET2, TMEM154, TMEM50A, MSRB1, ARPC1B, CHMP2A, COXFA4, TFF3, CMTM6, PAK2, EEF1A1, RIOK3, RPS8, ARID3A, ATP2A3, CHCHD2, BCLAF1, NCKAP1L, C6orf62, VAPA, RPS29, PPP1R2, GLRX, ARHGAP9, CFLAR, STXBP2, CDC42SE1, SYNE2, CALM1, TUBB4B, MAX, PYCARD, APOBEC3A, SH3BGRL, RPL13A, SRP14, ROCK1, RPL22, NDUFB1, ATP6V0D1, CCDC88B, GYG1, ANXA1, AKAP13, UGCG, MLF2, UBE2R2, GDI2, DDX3X, TRIB1, OSBPL8, SLC25A37, IL17RA, MAP1LC3B, DOCK8, SRGN, LTF, NUP58, DDX17, LCN2, ABTB1, RBX1, HERPUD1, RASSF5, NOP10, ATP5MG, B4GALT5, CDC42SE2, RPL28, GTF2I, CAT, CAST, ZNF106, DEFA3, ORAI2, PELI1, PLBD1, ATP5MK, BLTP1, SLC37A3, ELF1, NAMPT, VNN1, VNN2, CXCL8, PLSCR1, GSR, SYNE1, NCF4, ARHGDIB, FTL, S100A8, TLN1, PCBP1, NFIL3, PIP4P2, H2AZ1, RPS24, LASP1, IFITM2, RBM3, MTDH, RTN3, PLCG2, GABARAPL2, CNN2, CDC42, MT-ATP8, ACTG1, RAB5IF
Column: EMS152526-supplement-Supplementary_Tables.xlsx-Table_S34-Unnamed_24
Caption: of PB or BM samples from control subjects and age-matched individuals undergoing G-CSF treatment (**Supplementary Tables 1-6**)

Paper: PMC7615267 (part 4 of 7)
